Source: Rummagene, which extracts columns of genes from supplementary tables. Genes are given as human symbols even where the study used another organism, and not in the table's order.

Genes (36): FOS, FLT1, CD74, PTPRB, ETS1, ENG, SPI1, KDR, CCL5, LCP2, IKZF1, LAMA4, EDN1, MMP1, S1PR1, F13A1, VAV1, JUNB, BMP4, GPR4, ECE1, SOX17, MMRN2, TEK, SOX7, DLL4, RASIP1, ESM1, FLT4, KLF2, RUNX1, PECAM1, CDH5, KLF4, TIE1, FOSB
Column: supplementary_file_btx205.docx-0-Table_S1_Category_of_vascular_and_haematopoietic_marker_genes_classified_in
Caption: **Supplementary data**  Click here for additional data file

Paper: PMC5870561
